Gene lists read by software from the paper's tables and supplementary files (Rummagene). Names were converted to human gene symbols, whatever the organism studied; row order is not kept.

Genes (13): CDKN1A, COL14A1, COXFA4L2, FMO2, FMO3, GAPDH, GPX3, HBG1, HBG2, MGP, SLITRK6, TBX4, TIMP3
Column: 40360_2022_559_MOESM2_ESM.docx-0-Gene_name
Caption: Additional file 2. Supplementary Table 1. Primers sequence

Genes (11): AK5, HMGA2, IFI6, ISG15, KRT19, MMP1, MX1, NT5E, PLAT, PLAU, TRPA1
Column: 40360_2022_559_MOESM2_ESM.docx-0-Gene_name_1
Caption: Additional file 2. Supplementary Table 1. Primers sequence

Genes (6): CAV1, CAV2, IGFBP2, SFTPA1, SFTPC, SFTPD
Column: 40360_2022_559_MOESM3_ESM.docx-0-Unnamed_1
Caption: Additional file 3. Supplementary table 2. Evaluation of expression of AT1 and AT2 cell specific genes

Genes (24): AK5, CDKN1A, COL14A1, COXFA4L2, FMO2, FMO3, GPX3, HBG1, HBG2, HMGA2, IFI6, IL33, ISG15, KRT19, MGP, MMP1, MX1, NT5E, PLAT, PLAU, SLITRK6, TBX4, TIMP3, TRPA1
Column: 40360_2022_Article_559.nxml--Gene_symbol
Caption: treatment group (within 10 days from 4 days; consists of 3 sets; #1 vs #**2**)  Overview of common gene expression level changes in PHMG-p long-term treated HPAEpiCs and their reported expression changes in lung cancer#14/#13SNORA26IFI6MX1MMP1ISG15DnHMGA2PLATKRT19IL33TRPA1AK5NT5EPLAUMIR3687-2CDKN1ATBX4SLITRK6TIMP3H19COL14A1FMO3FMO2GPX3NDUFA4L2HBG1MGPLOC103021295HBG2MIR490

Paper: PMC8969249
